Paper: PMC12873521
Source: Rummagene, which extracts columns of genes from supplementary tables. Genes are given as human symbols even where the study used another organism, and not in the table's order.

Column: BIES-48-e70109-s001.docx-0-Gene
Genes (47): FCN1 ULBP2 PLAC8 MCEMP1 CCL4 SIRPB1 FPR1 UPP1 CXCR2 PPBP MMP1 CD300LF IRF7 PROK2 SLC2A3 TREM1 G0S2 FCGR3B RSAD2 CSF3R SELL PILRA NEFL CLEC4D MNDA IFIT3 CDC6 GZMB MGAM TNFRSF10C FCAR SPP1 SELE OASL ISG15 CXCR1 ITGAX JAK3 GINS2 FGR H2AX CD177 RHCG IL1B FPR2 CR1 TGM2

Column: BIES-48-e70109-s001.docx-0-Gene_1
Genes (47): PCOLCE2 HLA-DQB2 CCN5 IGDCC4 RNASE4 FIBIN ELOVL4 AADAC ANGPTL1 MB NPY1R AADACL2 ADIPOQ SGCG PRKAR2B PLIN4 AR OGN MYH2 MFAP4 SUSD5 PAMR1 PDGFRL NR3C2 DPT BTC MMP27 RCAN2 PADI4 ACTA1 CIDEA IGSF10 MYL1 P2RY14 CHRDL1 BCHE SERTM1 GSTA3 FNDC1 CFH CFD TNN LPL CKM CLCA4 PLIN1 MAMDC2
